Gene lists read by software from the paper's tables and supplementary files (Rummagene). Names were converted to human gene symbols, whatever the organism studied; row order is not kept.

Genes (22): SH2B3 C3orf49 EIF4ENIF1 SLC9C2 CA2 CFAP418 RABGAP1L FAM229B PRR14L ESRP1 SYNPR CNBD1 GPR52 CA3 TRAFD1 NAA25 YWHAH CNGB3 ATXN2 PTPN11 ACAD10 GEM
Column: AGE-51-799-s001.xlsx-Hoja2-SYMBOL
Caption: associations. However, when multiple test correction was applied within each chromosome, 189 SNPs (Table **S1**)  Table S1. Description of the 189 chromosome‐wise significant SNPs and features annotated to them  Click here for additional data file

Genes (219): CIBAR1 FBXO24 HVCN1 CEBPA RNF34 GPI SLC35E4 ZNF280B TSPYL5 PRICKLE2 CNBD1 TMEM67 SOCS4 ZNF280A INTS8 PCOLCE ANAPC7 RBL2 PI4KA TUBE1 THOC7 EPHB4 TRIQK UPK3B GPR52 RHPN2 BRAP KTN1 LAPTM4B TRAFD1 DTX2 LRCH4 CCN6 VPS29 CNIH1 FYN RPH3A ESRP1 AKTIP SLC7A9 ODR4 NAA25 ERP29 WDHD1 MTFP1 TNN DRC10 ZBTB37 SLC9C2 PPP1CC NYAP1 LRP3 UBA2 PTPRG SH2B3 CAMKK2 MEPCE FBXO34 PISD FASLG ANAPC5 FEZF2 POP7 ATP2A2 DLGAP5 KDM2B GPATCH1 CA13 MATN2 PPP1R35 POP1 CEP15 TMEM116 ATP6V0D2 PIK3IP1 PLA2G4A OSBP2 FAM216A YWHAH YWHAG PLBD2 KCNS2 FAAP24 ATG14 SLC26A7 DUSP18 CUX2 NPM1 LHX5 TP53INP1 ACTL6B CEBPG SAMD4A SDSL RALYL SLC16A10 RASAL1 PSKH2 GPN3 SSC4D PSMD6 DPY19L4 WWP1 AGFG2 RPGRIP1L MAPKAPK5 SLC12A9 C3orf49 RHBDD2 ZCWPW1 CRKL P2RX7 TCTN1 POR PTGS2 LIMK2 GEM PPTC7 RC3H1 SELENOM MYL2 CA3 OAS3 RNF185 RBM19 SLC5A1 CPQ SLC7A13 PDP1 SNTN CCNE2 SLC7A10 SMTN TNFSF18 STK3 SERPINC1 ZP3 PTPN11 HMCN1 DRG1 ATXN2 HSPB1 CCDC63 CPNE3 TOX3 FAM229B ADAMTS9 TSC22D4 MDH2 TCN2 FTO PES1 CEP89 COP1 TMEM260 PRDX6 PLA2G3 TBPL2 OAS2 RBM12B STYXL1 TNR CDKN3 KCTD15 NDUFAF6 PATZ1 TBX5 ARPC3 LGALS3 ZAN TPCN1 DARS2 GMFB TRAF3IP2 PEPD SFI1 CA2 CFAP418 RPL30 EPO VIRMA HECTD4 EIF4ENIF1 CENPL RITA1 CDH17 LAMA4 TPR ACAD10 SLC5A4 CNGB3 RABGAP1L SYNPR AIFM3 GARRE1 SDS LRRCC1 BMP4 SEC14L3 WDR88 MORC2 TNFSF4 OAS1 GNB2 PRR14L MAPK1IP1L RMDN1 CGRRF1 SERPIND1 REV3L IFT81 SPACDR GIGYF1 SLC8B1 PDC PELI2 P2RX4 RUNX1T1 TEX50
Column: AGE-51-799-s002.xlsx-Hoja1-Gene_name
Caption: Annotated region, match to Table **S2**  Table S2. List of genes annotated in the QTL regions  Click here for additional data file

Genes (257): VIRMA CAMKK2 POP7 MYL2 PCOLCE LRRCC1 PPP1CC AKTIP GIGYF1 NAA25 ZAN ANKRD45 DARS2 CEP89 TBX3 TCN2 RITA1 PSKH2 C5orf52 TRAFD1 TUBE1 TOX3 E2F5 CGRRF1 DLGAP5 MATN2 G3BP1 PRAME HSPB1 CEP15 IFT81 SDSL MAPKAPK5 CHD9 EIF4ENIF1 KDM2B DRC10 GARRE1 PTGS2 CDH17 LAMA4 YWHAH LAPTM4B EPHB4 RAD54B ERVFRD-1 DPY19L4 APOO OAS3 CUX2 KCTD15 PLA2G3 ATP6V0D2 PIK3IP1 AGFG2 TMEM67 HECTD4 SAP25 PATZ1 ESRP1 CFAP418 SNAP29 TPR ZNF280A ATXN2 ACTL6B PIP4P1 TEX50 ZBTB37 SLC26A7 TSC22D4 LRP3 NYAP1 SELENOM ADAMTS9 KCNS2 SDS GCH1 COP1 PPTC7 SLC7A10 SEC14L2 PRIM1 RPGRIP1L TPCN1 SOCS4 SLC7A9 GAL3ST1 PES1 MTFP1 TCTN1 GNB2 FBXO24 CNBD1 RHPN2 PDC LIMK2 GPI CCNE2 ZCWPW1 FAM216A RABGAP1L TNFSF18 ANAPC7 NPM1 TBPL2 GMFB SH2B3 C3orf49 INPP5J UBA2 SAMD4A CA13 HVCN1 SLC35E4 MOSPD3 GPATCH1 RIDA STK3 UPK3B REV3L PLBD2 YWHAG ZP3 STYXL1 CPNE3 VPS29 RALYL TMEM116 ANAPC5 CCL24 RC3H1 INTS8 PELI2 TP53INP1 RHBDD2 ATP2A2 GEM CEBPG MRPS14 FAAP24 SLC12A9 CNGB3 BMP4 PTPRG FKBP2 BRAP SLC60A2 ACAD10 HMCN1 SYNPR SLC16A10 DRG1 CNIH1 ATP6V1F DTX2 RNF185 AIFM3 TMEM260 TNN RUNX1T1 ZNF280B RBL2 WDHD1 LRCH4 CA3 WWP1 SEC14L3 CPQ CA1 UBA52 SNTN MRPS21 SLC8B1 FAM229B OSBP2 MEPCE CEBPA DUSP18 ODR4 ALDH2 KLHL20 PEPD ERP29 SLC5A4 FTO RBIS SFI1 TRIM75 ATXN7 PRG4 CRKL ST13 MORC2 PDP1 GPR52 WDR88 PTPN11 FYN CCN6 PRICKLE2 KTN1 SLC5A1 MDH2 LGALS3 RAD9B TSPYL5 PPP1R35 POP1 PISD RNF34 P2RX4 SLC9C2 OAS2 SSC4D RBM19 RBM12B TBX5 RMDN1 GPN3 TNFSF4 PRR14L ARPC3 CIBAR1 SPACDR RASAL1 LHX5 TNR FBXO34 RPH3A EPO RPL6 SERPIND1 TRAF3IP2 CCDC63 TRIQK FASLG NDUFAF6 SERPINC1 PI4KA POR NIPAL2 MAPK1IP1L FEZF2 SMTN PLA2G4A SLC7A13 OAS1 PSMD6 ATG14 CA2 CENPL DEPDC5 CDKN3 RPL30 P2RX7 THOC7
Column: AGE-51-799-s002.xlsx-Hoja1-Human_gene_name
Caption: Annotated region, match to Table **S2**  Table S2. List of genes annotated in the QTL regions  Click here for additional data file

Paper: PMC7540659
